Paper: PMC9192739
Source: Rummagene, which extracts columns of genes from supplementary tables. Genes are given as human symbols even where the study used another organism, and not in the table's order.

Column: 41467_2022_31085_MOESM11_ESM.xlsx-Supplementary_Data_8-Unnamed_7
Caption: (Supplementary Data 7). We tested each of these variants for an effect on the 47**8**  Supplementary Data 8
Genes (331): PFDN5 COMMD7 EIF5 MICA GSTA4 SEPTIN10 STX10 CFHR1 AIF1 NDE1 MAGEA10 TYMP ECE1 FRZB ZHX3 KIR2DL2 ARF6 PTPN1 MACROD1 BTD RAB35 NDUFB4 CCL1 IL18RAP DYNLL1 FAM241A KLK13 MOCS3 C2 MRPL34 SLC5A8 SMARCC1 PIK3CG KIR2DL5A CPE CFI NIP7 KLRC3 DSG1 EFCAB14 CTF1 CMPK1 UBC ACACB S100A13 CLEC12B GAL3ST1 FOLH1 ST6GALNAC2 CTXN3 TMEM185A TP53I11 FUT5 APOA5 RAB5C NPTX2 SPAG11B EDA PPP2R5A STAB2 SHISA3 NEFL TP53 SPDEF VARS1 ST6GALNAC1 RAB14 PMVK CTSC TFAM TMEM52B FCER1A EDN3 KAT6A ECRG4 CEBPB VTN MATN3 GALK1 CFHR5 AURKB FUT3 CFHR4 LCN10 LRPAP1 RAD51 UBE2G2 PSME1 MYNN CSRP2 DEFB132 BPIFA2 RALA TBCA CHCHD2 HBG1 LRP1B LRRC19 HS3ST1 BCL2L1 PRLR GZMA SEC11C ATP1B3 PUF60 PLCG1 LDLRAD4 RDH16 CD22 IL36A ADGRE5 MYOM3 ZAP70 PILRA PCDHB14 ZPBP CBX5 PCDHB4 RGS8 CFP MAN2B2 PPIL2 ISG15 STX6 XRCC4 FMR1 ZNF18 SHISA2 ARL2 TNFSF8 C1S IFIT2 VEGFA CHIC2 PAK3 TNFRSF18 TNFRSF8 MCTS1 PSG2 CSNK1D MSN NPIPB3 BAMBI RHPN2 YWHAQ CCDC126 NPHS2 CLU PSMA1 ANAPC7 GRB7 RPS10 WIF1 CNDP2 HPX IL17F AKT3 MAN1B1 CTRB2 FZD10 LRRN1 MPZL2 C1orf56 GPD1L IGF1 IGFBP2 KLK12 OSM CREBBP SEL1L2 BCL2L10 DDX46 CDHR5 PRSS2 APOB DIPK1C PLTP BACH1 MXRA8 DES CX3CL1 M6PR AHSA1 TRIL LGALS2 C10orf105 TJP1 TMCC3 VOPP1 C3 HNRNPAB TIMP3 SIGLEC8 MAP2K3 HDAC8 PDGFRA PCDHGB4 CRABP1 DCUN1D5 TNFSF11 GSKIP TPM2 EHMT2 LTBR CA4 AIMP1 ARFGAP1 IL37 UTS2 PKDCC CPM AZGP1 PLBD1 PAK5 MUC1 NRXN3 TMOD3 PLA2G7 ZNF276 HBD ERP29 LOC102724197 RBP7 IL10RA ADAM11 KLRF1 SNAP25 HTN1 HNF4A AKT2 STIP1 PCDH15 EFNB1 IL34 LAYN RNF43 PFKFB3 COTL1 YWHAE MCEMP1 ERO1A TNFRSF14 SNRPF GSTM1 C9 TNFRSF11B CD59 IL18R1 NXPH2 PNLIPRP1 CRYZL1 STAMBPL1 TOM1L1 RBM24 GBP6 ANTXR1 ANXA10 GAL3ST2 VPS29 APOM ENTPD1 CAMK1D IL21 NRBP1 CRP IGFL3 IFNAR1 CA10 SKIL NTF4 TNXB SYNCRIP PRRG1 ICAM3 DEFB119 GCNT4 HLA-DRB3 FLNA C1QTNF9 TST DLL3 ROS1 VNN2 CUZD1 CTRL FAM177A1 PSD CFH CKAP2 NCF2 CLK2 SLC30A3 APOC3 POLR1C GALNT7 PPP2R3A CFB BTG2 HSPA1L SFRP2 MMP8 PIK3C2A KMT2D RABEPK SULT1E1 SHISAL2B PSG5 MFGE8 ENTPD3 DUSP4 C3orf18 KCNIP1 LPO FTMT IRF6 KLK6 PON1 BIRC2 NDUFS4 SUN5 CPB1 LRRC25 ENOX1 MST1R KREMEN2 CEACAM7 RAB17 HBQ1 CTRB1 SEMA7A TYK2

Column: 41467_2022_31085_MOESM8_ESM.xlsx-Supplementary_Data_5-Unnamed_3
Caption: clusters. Many of the 28 AMD-associated proteins were correlated to each other (Supplementary Fig. **5**)  Supplementary Data 5
Genes (1992): NGF COMP KIN TXNDC15 ECH1 SPARCL1 ERCC4 HINT2 BST1 GNPDA1 LILRB4 LRP1 CCL2 DTX1 ACP7 NAPB PCDH9 DEFB116 CFHR1 ARL6IP5 PCSK9 FMOD ETHE1 MAD1L1 CSF3 BUB1 PRKG1 PCSK1N GLRX2 RPS10 TPM2 CPB1 NFASC GAA PLXDC1 CBX7 PABPC4 LIMA1 ECE1 ACHE ADAM17 LACRT CRIPTO LEPR MAPKAPK2 DCTPP1 TPST2 KLKB1 CXCL13 RAP2A FOLR3 FUT8 AKT2 EVL GSTP1 ZNF566 MNX1 SET CPT1B CSDE1 MATN4 DNAJB14 GHDC ZNF334 BCAM EHD4 DEFB135 FGFRL1 TMEM40 CCL8 CCDC167 NOTCH3 ASAH2 IL21R CDKN2C FGFR4 HCN1 CNTNAP2 KLRC4 DHX58 PPP2R5A KLHL7 PLSCR3 SEPTIN11 STMP1 KIF22 F2 SEMG1 PSMB5 SSR1 PCOLCE2 ECI2 L1CAM ERMAP SHISA2 ACVR2B HRC ENTPD1 RAB27A PTS C1orf185 DDX46 ACTN2 ASGR1 HTATIP2 PPT1 CHST5 KIAA1549L ACE2 LGALS9 ZG16B SYTL1 PPP1R3B DEFB112 APOD CTSL LINGO1 DVL2 LRRC4C PIR HNRNPK APPL1 CKM PKLR PCDH10 SEMA4B STIP1 AURKB MRC2 TSPEAR MANBA FCGR2B ARSK DCBLD2 EIF5A2 SEMA6A RAD51 UNC93B1 CELA1 KLK13 NLRP10 RAPGEF5 LY6G6C C1orf115 PPM1A NRCAM ZNF18 LSAMP DLG3 RPLP2 FASLG CBX5 NLRP1 MRAP GJD2 TLL1 FGF19 UBXN4 PUF60 FGFR1 FAP PPY HOGA1 FLT1 MYORG DUSP28 MPO SYNCRIP MYO6 BCHE PLXNA1 TPO TBL2 IDE CYB561D1 SEMA3C PSG3 GTF2I KIR2DL2 APOA5 B3GALT2 ATP1B1 HNRNPH1 PNLIPRP2 CCL22 FLT3LG MANSC4 SEL1L2 ELAVL1 TXNIP ARID1A TMEM87B SERPINA12 TFR2 MGAT4B MMGT1 IGFBP5 IL27RA CTSC FAS SPACA3 ANXA9 AZGP1 MID2 NLGN2 IAPP C6 LCTL SHBG SIRPA GRAMD1C SCARA5 SIGLEC7 ABO DEFB132 DIDO1 CCL27 IQCF3 RET ZDHHC14 CENPV REG1A KLK6 PCDHA4 HPSE REXO2 POFUT2 MMP2 BTD PLXDC2 ESM1 ACLY RPSA CA11 ADAM10 PEAR1 DHX9 PVRIG SIRT2 COX7A2L PRKN PAICS TMEM132D NAAA FMR1 RNF150 MGAT1 F13B DSCAM NTRK2 ICAM3 PI15 CD8B BLMH EVA1C JARID2 APOA1 KYAT3 RPRD1A CRLF2 DBNL B4GALT2 CSMD2 CCN4 CD34 COX4I2 FETUB FCAR CDHR3 UNC5A ESRRA TPSB2 PSG9 MCCD1 CEACAM4 TNFSF11 CLEC5A LAT DNAJC30 CILP2 PTPN13 CTSV TMPRSS11B PSMA4 C14orf180 NTM IL18RAP POTEM CD47 IL17RA PLEKHA4 EHBP1 FAM171B SYNE2 SPINK2 CCM2 COLEC12 AOC2 TAX1BP1 IDUA MST1 ICAM5 IL34 ZHX3 CD2 CAT INSL3 CHRDL2 KIAA0319L GCNT4 PCDHGC3 BCL2L1 IL22RA1 CALY CSMD1 RARRES1 DLK1 FTMT ERP27 HSPA6 CCL19 ART4 SKIL MT1F ARPC1B PIK3R1 JAG1 LCP1 APOF AGAP3 B4GALT6 CSF2RB PBRM1 JAM2 CA6 MRPL33 PPARGC1A SPINK9 PSMD4 IL10RA HMGCS1 APBB1 TXLNA TXNRD1 PLOD3 SLITRK3 IL23R NOTCH2 PITPNB S100A7 CHST12 KYNU NTS GAL3ST1 CAPN3 CDYL2 IL1RAP TPSG1 TSSK1B SERF1A MCEMP1 OSCAR NT5DC3 REG3A DDR1 IL11RA MASP1 NPTN ITPKC BPIFB1 CNTN4 PAK5 WFIKKN1 EXOSC3 LDHA LYG1 TRADD HRK GPC3 RNF149 TAGLN2 BOC NENF LRRC24 LRIT3 CHL1 CISD1 TINF2 IFNG DEFB106A GNRH1 H2AZ1 RNF215 KCNE5 IGFBP3 RORB BCAR3 AMIGO2 ZPBP2 RNF146 TNFRSF10D THOC1 SPR EPO DNAJC10 MSR1 M6PR YME1L1 SEMA3G BIN1 ERH INS FAM234B TFPI GRB7 DCUN1D5 TGFA RBL2 ACP1 ANKRD27 NLGN1 CD63 ABCC6 KLRF1 C4BPA SF1 FAM151A MAGI2 TTN C2orf66 A1CF APOM TOR1AIP2 TNFAIP6 SLAMF7 CFI ITGA5 PRPF6 FAM177A1 TNFRSF11B IFNA2 ST14 JCHAIN WIF1 ZYX AHSP ADAMTS3 CFD ZNF774 GH2 GRID2 MICU2 CPM IL32 PLTP FRS2 UGT2A1 MYB HEPHL1 NSF TNFRSF10A PDE11A CCL28 TNFRSF11A CD27 CDKN1B OLFM1 S100A5 PPP2R3A SPDEF POLR1C GPC5 C1RL ICAM1 SIGLEC9 SGCB GCKR TIGAR SPHK2 LUM GXYLT1 ADAM9 STX6 TNFRSF13C EPYC DOCK9 ALPI DIPK1C KRT7 CALB1 IL21 HNRNPC SEMA5A TYMP F8 LGMN TCTN2 FGF2 ACACB COPS7B OXT AXL FN1 PIAS3 CD1D BRSK2 AIFM1 UBE2C IGFBPL1 CXCL12 C8G TNFRSF12A ADM2 CNOT1 FUT3 AGR2 GKN2 SWAP70 TLR1 DNAJB9 CRABP2 HAPLN1 ARB2A PECAM1 CASS4 SBSN PROS1 C3 PRG2 RAB17 CCL3 CELA2A PODXL2 AMY1A SELL ANXA2 CDHR5 MAPK12 KIR3DL3 TRIL NDUFB8 FCGR2A PTPN4 GFRA2 MANEA C3orf18 DCP1B DEFB1 ROBO2 TMED2 CARHSP1 SUDS3 SIT1 PGRMC2 FZD10 PGAM1 BMP15 CYB5R3 BPNT2 ADSS2 NRXN2 LIPK CD36 PDK1 FOXRED1 ETS2 FCRL4 MYSM1 PRTN3 GCH1 CRYZ NAGK KNG1 EDN2 CCL1 LYPD3 CHAD GPNMB ITFG1 SMURF1 FSHB DUSP4 CDH15 TP53 SCGB1D2 CTRB1 C5 MYRF ARSA VSTM2L CYP3A4 BAG4 UGT1A6 METTL1 MMP13 SERPING1 DLL3 ST3GAL1 SEMA4C ADGRG2 ERLIN1 TMEM190 CNTN1 IL7 ANKRD46 POSTN PCDH15 MLN LILRA6 MMEL1 SERPINA11 CDKN2D CGA STX1B CDC42BPB HAMP PCDHB4 OPALIN GDF11 TMEM237 HSD17B1 KLRC1 COX7A1 CDKN3 PRRG4 NDUFV2 NETO1 KRABD2 IL19 MED1 GLTP KDR SCGB1A1 FGF10 BRPF1 CD5L NOTCH1 PTPRS STAU1 ANGPTL7 LRRC3 DUSP15 MUC1 ITIH4 GLCE MOB1A HPGDS RBP7 APOH LILRB5 DCN USE1 DGKB C2 SERPINA3 CSNK2B LRIG3 CD14 C18orf32 CRB1 NIPAL4 HSPB1 IL4 CTRB2 PNLIPRP1 GPHA2 ST6GALNAC1 EIF3J FGF5 B3GNT8 EEA1 CASQ1 TNFAIP3 EGFR PAK3 GZMK CA8 ENPP7 SOD2 AHCYL1 SFRP4 PYGL SPRY1 SFTA2 AGGF1 NCMAP IL15 SYT8 SPATA20 RAB26 SAT2 CDCP1 CPD SERPINA6 YWHAE ASPRV1 SLC14A1 NRP2 PDGFRA B3GNT2 HPX RNF128 MPDZ TMEM9 RIGI MAP2K3 DYNAP COL1A1 IL12RB1 FCAMR AFP EQTN SERPINA4 TMEM25 MAPK9 CD300LG BARD1 ST3GAL6 MBD1 ITSN1 FSTL1 CD109 A4GALT KCNIP3 REN POGLUT3 CNDP1 CYTIP FAM163A IDS CHI3L1 GSN TFF1 BAGE3 ALPG RRM2B REPIN1 APCS DGCR6 SERPINH1 KLK7 ERO1B SERPINF2 FBLN1 RUFY1 RAB35 FAM241A LRRC32 ZNF41 MAGEA3 KLK11 FAIM TPM3 COL11A2 IL10RB LRRN3 PGLYRP2 HCK OBP2B VEGFD LMOD1 COL6A1 GDA VWC2L ACAN IRF1 C1orf198 IL5RA TFRC RBBP6 TIE1 GFUS FUT2 CEACAM20 KLK15 B4GALT5 SFRP2 DKK3 CTHRC1 CXADR ENO2 EMC4 PTGDS LILRB3 FEN1 GALNT7 ALCAM PSMD11 PRELP HTR6 GPT CLEC4M IFNB1 PGM1 KIR2DL4 CRABP1 CFB LYSMD4 KREMEN2 CCN5 LALBA ANKRD1 CXCL8 ENTPD3 NEDD9 CD177 SMPDL3A CHKB CD5 IL2 LYZ DCAF5 SOD3 AHSG ASIP SLC26A7 CAPZA1 NPTXR PIK3CG PLCG1 SELPLG C5orf63 HSPA1L DHX38 PLAU FGG ACTN1 TBK1 SIGIRR DAPK2 CDH6 CPN2 PTCHD3 ACBD7 FUT9 CHEK1 TNR SPINT1 GRIA4 FAF2 TXNDC11 PRCP CBLN1 CKAP2 CCL3L1 ARF3 PCYOX1 NSG1 SLAMF8 PPIL2 ANTXR1 ATF6B ADCYAP1 COG8 TINAGL1 DAG1 KIF1C OTUD5 OPCML RPS6KA6 IGF1 FCN3 HS3ST1 HHIP PDIA4 CRLF1 LTBR ANG LMAN2 CERS5 MARCO MYZAP MPZ COX6C TMEM132C PURA FAM174A MFAP4 JAKMIP3 CENPW EFCAB14 GOLM1 HEPACAM2 PILRA IL17F SERPINC1 SCO1 VEGFB ITGB6 SPINT3 C1GALT1C1 CADM3 CD3E BTNL8 TMEM70 BCL6 SIGLEC6 PPM1D FGF23 THTPA SEPTIN10 FGF8 GPR68 ATP5MF LRP8 ITIH2 BTC BDP1 PSMA1 SPARC IGLL1 TEK LTA PKD2 TMOD3 ADAMTS5 ARF6 A2M CSNK2A2 CCL7 KCNG4 SHISAL1 IL17C SH2D1A ATP4B KCNE3 ALDOC SDHAF2 TMEM38B APOA2 CEACAM19 FXR1 PLS1 ENTREP1 KPNA4 TLN2 DDX25 UCK2 CD86 PLXNC1 CCL21 CPNE1 LIF ICOSLG SNAP29 SMARCC1 LRRC25 ZNF415 ST6GALNAC6 EHMT2 CD244 TXNDC12 SLC26A11 AURKA GCSH EXOSC1 ADIPOQ DUS2 GSTK1 BGN CMPK1 GZMM KLK12 PDILT S100A4 PSG4 SNAP25 MMP16 MINPP1 SLC25A18 FAAH2 ICAM4 ADGRG5 RPIA RACGAP1 F11 TNFSF15 MTX2 CD209 IFNA10 LHCGR RAB22A TNNT2 CD72 CLTC EHF SPINK14 WNT3A CHIC2 IGF2R IL20RB TNFRSF10B IL1R1 MMP14 HAAO GHRL PKDCC SUMF2 ARPC3 INHBC EYS CLCA2 PSMD1 CTLA4 ZFYVE27 FOLH1 SIGLEC14 DPYSL3 LTA4H TNXB SLCO5A1 DUSP6 CST8 CARD19 MTCP1 WBP1L VTI1A PKN1 CLEC10A DSC1 ERCC1 COMMD7 RETREG1 GALP MYOM3 CPA4 BGLAP CDH12 DEF6 SLC35B3 RABEPK TIMP3 MXRA8 HERC5 SATB2 NPNT PLPP4 MSRA ANXA5 UPK3BL1 PROC PTPRA LRP12 CBS FBXO3 EBI3 PSAP F10 ACE MZT1 GNGT2 NMS DNAJA4 COMMD1 NR1H4 ITM2B PCDHGA8 CCDC126 NDST1 CAST MPP7 U2AF2 RAP1GAP PRLH WFDC10A HSD17B7 TNFSF14 ATF6 PAPPA2 SIGLEC12 FLT4 CREBBP CCN6 RHPN2 OSMR ISG15 STK17B EDA ANK2 HBG1 FERMT3 STAMBPL1 GATD3 LILRA3 ATP13A1 PEX14 ADAMTSL1 SLC6A14 CTRL SELP FABP5 CCL5 CTNNB1 TJP1 ECM1 NEFL DMKN OLFM3 UGT1A8 LRFN2 CD163 TMEM52 C17orf78 PLD3 ENPP5 BCAP29 ARFIP2 CD58 SLC22A16 SPACA5 MGAT4C VAMP8 LRRC74A SPINK13 PSG2 ADAM22 SEMA3E LIN7C OLFML3 SAP18 SAA1 NRP1 CHP1 CA10 HERPUD2 ZAP70 ALDOA SCG3 EGF AIF1 BCL2L2 COLEC11 GIP APLN DNER COL6A2 HSP90AB1 IFNL1 VDR COL13A1 MICA SFTPB HS6ST1 GP1BA CLPSL1 FSTL5 PCDHB1 GJA8 LRRC19 TGFBR2 AMIGO1 FGL1 MAN2B2 ADGRE2 SYTL4 PTPRU PDE4D LHB FCN2 PTX3 VSIG2 SPOCK3 TNFRSF18 TSNARE1 SPSB1 CRISP2 NTRK3 GPCPD1 MST1R ERAP2 TPK1 CD300C TF GUCA1A GALE TBX5 PELI2 EIF4G3 NEURL1 CTNNA2 YWHAQ MTMR1 SPOCK1 GFAP PDGFC APBB2 B4GALNT1 BOLA3 ADA2 CNDP2 C9 UCMA GPR101 EZR CREG1 MMP8 CLK2 EXTL2 MRPL55 TOM1L1 BMP6 RNF43 WFIKKN2 GHR VWA1 MAGEA10 KMT5C IARS1 IGFALS DSG1 BAG3 CCN2 PARP1 HAVCR2 PTPN1 BICDL1 FNDC4 METTL24 PIM1 PLXNB2 PRSS8 LRCH4 HSD17B14 IL22RA2 EPHB4 DIRAS3 INSR PLA2G1B TK1 TMEM132A KAZALD1 SQSTM1 DNAJC4 POLI GRID1 CAPN2 OAZ1 GADD45GIP1 SLC5A5 ERO1A TPM4 BRICD5 TMEM41B PFKFB3 TST BECN1 MSN C1orf56 MPZL2 SAP30 CLTRN OMD VPS4A SPATA31D4 CLEC4C SUN3 IRAG2 PPIE FGF7 C1QC PTPN9 LRIT2 TGFBI RBM24 FAM241B COX6A2 DPEP2 NELL1 GPI KPNA2 TMEM119 FAM24B C1R CX3CL1 MMP1 EMILIN3 THPO IMPDH2 SLITRK1 HGFAC FUT5 KLK14 IL6ST B3GNT6 FGFBP3 PMVK TCN2 ZNF358 TARDBP ARMC10 PLAT PTPRJ UBE3A HLA-DQA2 VASN NEO1 GSTM1 IGF1R DUSP16 SIGLEC11 GPIHBP1 ZNF560 COL8A1 NRXN3 CLEC12B CLEC4D CACNA2D3 CXCL17 WFDC11 ISL1 NPIPB3 SULF2 LYPD1 MAN1C1 ARHGEF25 RETN QPCTL SEMA4D TP53I13 SIGLEC15 C11orf87 GORAB NTF3 IGFBP1 LEP LCN10 ADGRF5 RELT EPHA1 RFNG LTBP4 MBL2 CYGB CLEC12A SIGLEC8 SYT2 RELL2 TNNI2 RAD1 ZNRF3 CD22 CUL9 ID1 VEGFC IL6R PTGFRN CTRC CHST15 NPS BRDT CAMK1D NUP210 HTN3 ASMTL TNFRSF8 ITIH1 KRT23 NLGN4X TYMS WRNIP1 MAP4K1 UMOD EEF2K SFRP1 EFNA3 SVEP1 PRRG1 PDGFRL IL18R1 PARP11 UMODL1 NDUFS4 NCAM1 VOPP1 MUCL1 RPS6KB1 PRSS2 PCDHGA2 PAPPA BMP1 GPC1 LCN8 TMEM185A STX1A CSF1R ROBO3 PCDHGB4 FIBCD1 FRZB MET BCL2L10 PSD CD200R1L HSPA1A ISM1 TNFRSF13B XPNPEP1 CBLN4 UTS2 PDIA5 EPHB3 FAM3B ABRAXAS2 EPHA5 STAB2 BAMBI IGFBP4 FAM20B TNFSF8 MRPL58 IL1R2 DEPP1 CD164L2 TRH MILR1 DEAF1 EDN3 FBXL4 SNAI2 HLA-DPB1 CLEC2B OBI1 TYRO3 CLC COLGALT1 FCRL1 RELB PSG11 IL3 CYB5A GALK1 FGF16 IGF2 MSH2 IL2RA LST1 ADAMTS13 PLA1A INSRR CLEC3B UTS2R ALOX15B MRPL14 CST7 NMT1 KIT PLVAP PRG3 KCNIP1 MSTN TEAD4 ATG5 CDH7 FLNA PCDHB14 UBE2J2 TOMM20L CCL4L1 LAYN MYDGF MGP GALNT11 TNFSF12 CD79B FCGR3B CABP7 IL36G AHSA1 SPAST COX8A MDH1 ITM2A B3GAT3 RLN3 BIRC2 GRP ACOT7 GREM2 COCH CD80 PABPC3 TAPBPL TGIF2 DEFB105A SOCS3 APOL1 FNDC5 VEGFA IGFBP2 PRSS57 SCN4B SCARA3 HEXB SERPINA10 PTH1R TCEA2 ELMO1 CNTN2 FAM3D C1S IL12RB2 PIK3C2A TBX22 LDHB TGM3 KCNF1 FLT3 NECTIN1 IL17RB PCDHGA1 ANXA10 RHOD GRAP MCL1 MGAT4A MRPL21 DDX19B CLEC11A QPCT CLPS PZP ERAP1 MDM4 B3GLCT PMEPA1 PRB4 TOR1AIP1 CA4 B3GALT6 IGFBP7 VSIG10 CD300LF ATP1B4 PTPRH RS1 CFP KIAA0319 OPHN1 RHEX ZNF23 ITIH3 ERVV-1 POLM NPM1 PRXL2A ABL2 ARFIP1 ELAPOR1 G0S2 DPP7 NQO2 CXCL6 LILRB2 VSTM4 SERPINA7 RSPO4 FSTL4 STAP1 DES BMPR1A HYAL1 DKKL1 ACVRL1 ASPN CHEK2 BNIP3 APMAP RAB39B C20orf173 TNFRSF9 RAB5C MUSK STOML2 PMEL MMP3 PCDHGB2 NHLRC3 GSTA4 MAPK14 LTAP1 MCM6 CLU CA3 NDRG4 F5 THSD7A CCBE1 EDA2R SEMA7A VWF DEFA5 IL22 ENG ENOX2 KLRG2 MFAP5 GALNT2 GLTPD2 DPYSL2 MAN1A2 DNAJC18 CEP57 MCEE CXCL11 CFL1 DEFB4A PRR27 AGT RCVRN SERPINI2 LYZL2 NCR3LG1 CSNK1G2 PAM TMEM59L IFNAR1 UQCRB ZNF843 SERPINA5 CPB2 ATP2A3 ADI1 S100A9 KERA CEBPB IL5 NTN1 BMPR2 C1orf226 GAPDHS SPN NQO1 PLA2R1 PPP3R1 ST6GALNAC5 PDZK1IP1 SMAD2 PLA2G2A C1QTNF5 ZPBP NDUFB4 BPIFA2 C7 PROK1 TGM1 MAMDC2 ARL11 PCYOX1L RGS8 TNMD FXN LAMA4 NBR1 CSF2 ATAD2 AMY2B ATP1B2 OSM CDSN HCAR2 SPOCK2 EFNA2 TSR3 LYPLAL1 PRDM1 DLD MYNN NCF2 CARS1 ITGB5 DYRK3 PAPOLG GBP6 SMAD4 SFN GALNT13 VSTM5 CAV2 CCL18 FST ST3GAL5 SPRED1 STX12 SCARF1 HBD SCGB3A1 CAMK1 COL6A5 CST5 SEMA6B PLA2G12B CCS NR3C1 TAFA2 CPE HRG BAG5 IL17RC MAPK8 MRRF NGFR GPD1L CD1A THBS4 MOCS3 IGFL3 POMGNT2 DNAJC27 CHI3L2 EFNB1 CTF1 CSRP2 LRRC52 NUDT16L1 ROCK2 NOVA1 SPAG11B CYTH2 ECRG4 CRIP2 ITPKA CDH1 CTSD UST DPYSL5 ANGPTL3 SFTPC PATE1 SLC41A2 MRE11 RBM22 F9 RCN2 NOTUM NPW MSLN LARGE1 APLP1 CPA2 CTSA TFF2 SLC9B2 PDE9A PDIA3 CDH3 C1QTNF9 VTN TMEM132B ISLR2 IER3 OSBPL11 LRRN1 SCUBE1 RDH16 COXFA4L3 FBP2 SORCS2 ADAM19 CLEC2A SPINT2 ANGPTL1 PARK7 SLC6A16 SCP2D1 CXCL9 REG3G ACP5 LRPAP1 PDE2A APOE RSPO2 INSL5 AFM WFDC6 TFIP11 PLG ACP2 PPA1 SEC11C RIC3 SOS1 LRRTM4 SLC4A8 SPAG11A CFHR4 PLCB1 EDIL3 KIR2DL5A CCL11 RNASE10 TNC TMCC3 PF4 NPTX1 FCER1A CTSH SARS2 DNAI1 GNPNAT1 KAT6A EFNB3 PLA2G2E ITCH DEFB128 STAR ST6GALNAC2 MACROD1 LAT2 DRGX HBE1 ADSL PSMA2 APOBEC3G ERBB3 SIRPB1 IL13RA1 ZNF276 SYNGR3 STX18 TOPBP1 PCSK2 PTK7 CPVL SURF1 GLT8D1 RMI1 PRLR GOLM2 MICB ELL IGSF11 CSPG4 TNFSF10 SPON1 SSU72 LILRB1 NUP210L KREMEN1 GHRH ITGAL POLH ADH7 RPN1 SCN2B LPO DPEP1 NCAM2 H6PD KMT2C KCNA10 AKR1C1 ZFP91 SULT1A3 PCDHA7 LRRC15 TEAD3 BTG2 CFH IL37 NAALAD2 CRH PCDHGB1 C1QTNF3 FLRT1 SORT1 C1D SHISAL2B SMURF2 WARS1 PCSK7 CD38 VARS1 ST8SIA2 LEAP2 GPR135 CTSF HTR2A CRP SAMHD1 NAGS MMRN2 IL13 SMPD1 PSMD5 RGS3 ICAM2 PDGFRB PRSS1 VWA2 IGDCC4 CETP ERN1 MATN3 CHST9 IL36A ADAM23 OLFM2 GNLY PTPN7 ARMC5 NPPB CCL17 DEFB113 CHST11 SERPIND1 UBC ROBO1 CD300E SLC30A3 FAM107B SFXN5 SMAD3 ROS1 CFAP45 NEFH UCHL1 CHGA CXCL10 NCOA2 ZPLD1 IL33R TPM1 MAP2K4 SAYSD1 BTNL3 CFHR5 PIEZO1 LBP FCRL3 MRC1 SCAMP5 OCIAD1 AAGAB MINAR1 CSNK1D HP NAB1 BMP7 HERC4 KCNN1 GABBR2 RND1 TNFRSF14 HSPA9 CCNB1IP1 CTSB NFKB1 HIPK3 CRTAC1 ENOX1 KCTD5 TNFSF13B PTH2 MYCT1 HS3ST3B1 MMP17 GPLD1 ADM SNAPIN NECTIN3 GSTA1 SST LIFR MYL6B DEFB119 CDON ACRV1 ARHGEF10 CHIT1 GRAP2 FGFR3 ARHGDIA NAGPA CSF1 TRIO IBSP PSMA7 THBS3 DEFB104A HDLBP RAET1E BACH1 SNX7 MLEC LYVE1 NUDT8 CRYBB2 NXPH2 FXYD5 IGSF3 QSOX1 PRSS27

Column: 41467_2022_31085_MOESM12_ESM.xlsx-Supplementary_Data_9-Unnamed_7
Caption: (r2 = 0.784) was associated with several hundred serum proteins (Supplementary Data 7 and **9**)  Supplementary Data 9
Genes (811): CDHR1 MVK APMAP DDR1 AIF1 ZG16 KIF1C ISOC1 ARHGEF2 CLEC12B C20orf173 SFRP2 GSTP1 ENTPD6 CDH6 KCTD5 DEAF1 OLA1 HBZ IFNGR1 STAU2 HS6ST1 LIPN PATE1 RLBP1 SPSB1 VWA2 IL3RA MCF2L KLK14 DEF6 TNFRSF11A CCM2 MRPL21 IL10 ADH7 CCBE1 ANGPTL7 CPM LGALS7B COTL1 SPINK5 MSTN FKBP2 SCGN UQCRB AIP CRABP1 MFAP4 RBM28 ADGRF1 GDF11 EYS IL10RA CMPK1 CHI3L2 LRP1 FLT3 PLXDC2 CD74 EIF1AD CREBBP TIGAR NUDT12 NUDC PRRG1 DMKN CASQ1 MIOX CCNC IL16 QSOX2 SCIMP GRAP2 THRA TRH IL22RA2 SPINK13 RAB35 SCO1 PRXL2A LRPPRC ASIP VPS29 BMP15 PDK1 PENK FAM3B UGT2A2 RPSA MRPL58 ANAPC10 LRTM2 EPHB2 OOSP2 UTS2B TNFSF11 BCAR3 M6PR UBC KLK13 BACH1 SNU13 LTBP4 SLAMF1 LIF MTPAP TNFRSF1B CD99L2 NPIPB3 IL17RB MAPKAPK5 CD59 ITGB2 PELO CAP1 EFNB1 RCAN1 C17orf78 CNGA2 FARS2 LEMD1 AZGP1 NLRP10 ABL2 CSF3 TBX5 COX7A2L TMEM87B PLCG1 CETN2 FAM241A MMRN2 TCTN2 PDE3A GHRL PKN1 SMAD3 KCNA10 PSMD9 CDH3 HIF1A HEPACAM2 TCP11 CETP ROR1 COX7A1 ERBB2 PRLR SLC6A14 EHD4 PSMD1 YBX2 KCNIP1 TNFRSF13B CSTL1 MAGEA3 WFDC3 ERCC4 TAX1BP3 PPIL2 NQO2 SLC14A2 SELL KIAA0319L PBRM1 CD300E CABP7 CHIC2 RRAGC OXT ADCYAP1 SIGLEC15 RYK RELB SEC11C CDC25B IL31RA FBXL4 RBBP9 GCK WNT3A ENAH HNRNPC ELK1 THSD1 BLVRA RAD51D CALR EMILIN3 HNRNPH1 DDX23 MRM3 KLK15 CDH15 CXCL1 COPS2 ADH5 KLK12 CSNK2B MSN LY6G6C ADGRG2 PGRMC2 NAB1 MMP13 NR1H2 SCMH1 GPR135 STAT3 LDLR ETHE1 IGFL3 BACH2 CLEC4A ERP44 EDN2 FLRT1 ARRB1 HRC TTL MTMR1 LDOC1 PFN2 BMP6 CEND1 IL13RA1 RNF122 PTPRH POFUT2 SKP1 GDF5 LILRB3 ENOX2 DUSP4 CLMP CCN6 TCEA2 CTRL PCDHGC3 CDC34 NDC80 MASP1 IL22 PCBP1 NRSN1 LMAN2 JAM2 KLRC4 IDE MGA STIM1 CD63 MARCO MARK3 PNPLA2 IL31 ADI1 C2orf66 C1QTNF1 DEFB121 NPFF TNFRSF12A SEC22A CRABP2 GCSH ANGPTL1 PTN METTL1 NAT1 CTSH SULT4A1 ICOSLG HINT2 MUC1 ADAMTS6 PIK3R1 LMCD1 PPA1 GAL3ST1 PLA1A SMPDL3A RAB14 UBXN4 UTS2 PTGDS EPHB4 ZNF10 TMEM230 MRPL14 TMEM59L ALK CPVL JAK2 HSPA6 SCGB1A1 CLEC2D C1QBP XCL1 JAKMIP3 RNF13 HHLA2 RFESD CHIT1 GSTM3 ZHX3 CKAP2 ASGR1 DOT1L CLEC4G MGAT4A TRIB2 TYMP ST6GALNAC3 RMI1 ADRM1 SPARC GNRH1 CCNB1IP1 SPRN APBB3 SFXN5 CDCP1 TPSG1 TAFA3 ITSN1 FGFRL1 MAP2K3 ZAP70 PRSS27 OLFM3 MAZ CLK2 FCRL2 UBE3A GPR68 IBSP ELAPOR1 KRT5 CMA1 PVRIG CDH11 LRFN2 ECRG4 MFF JARID2 CSMD1 PCDHGA2 TRIL SYTL4 SNX7 KMT2D AURKB SIGLEC12 SIRT2 HDHD2 TENM4 RNF149 ADSL LRP1B PRL SERPINI2 PPP3R1 SLC25A18 KCNG4 RUNX3 LAT2 NXPH3 ZPBP CLCA1 CSF3R DNAJC4 HTR7 IL5 TOR1AIP1 NDE1 FCRL4 DIABLO MAN2B2 VRK1 ELL2 AMH SRXN1 GRAMD1C PGM1 ARFIP1 SMIM10 ARHGAP30 FZD10 YWHAQ APBB1 ALDH1A3 SMOC1 CD86 PCDHGB4 PPIA ATG7 RAB5C TMPRSS6 NDUFB4 H2AC25 DNAJB14 STAP1 TNFSF18 GPC1 GALE PSG2 DERL1 MFNG RUFY1 GSTO1 LRPAP1 TNFSF14 MIMS1 SMIM9 PDGFRA TOR1AIP2 PCDHB14 ROCK2 PPIB TXNIP DYNLRB1 RRAS2 CTNNB1 TSNARE1 RAB18 MICOS10 AGA CTSB RFFL IL36A SYNGR3 DCUN1D5 SERPINA12 CEACAM20 CPN2 TPM2 YWHAE TREM2 CLPB CLCNKB CCL13 AHSG AHSA1 MPZL2 IL1B NSDHL PROC PCSK2 CD96 ANP32B SLC30A3 TLR2 NCOA2 CST8 IRF9 STOML2 AGAP3 SPHK2 MAPK11 FRK GRB14 VEGFA CALCOCO2 ZPBP2 COX6C NCR1 STAT6 LRRK2 NIPAL4 TNNI3 CLCA2 CBLN1 NCAM1 GOSR2 SEMA3A PUF60 SH2D3C ACE2 TEC KIR2DL2 EXTL2 CDC42BPA TARDBP RNF41 CSN1S1 GRIA4 CD58 PDIA3 TEX29 ANGPTL3 NRXN2 EIF5A2 RIC3 SYNE2 MINAR1 OCRL ELL FUT9 FGF10 TPST1 TGM1 NAGS EMID1 LGMN MLEC SLC3A1 TWF1 ECE1 HBD MADCAM1 ST14 DCTN2 NAPB MFN1 DUSP26 HMGCS1 BRICD5 OPCML PCDHB4 MAN1B1 GCNT4 DPEP1 RNF146 MCEE ANGPTL4 PCDH15 ATP2A3 ATP13A1 SMARCC1 GRB7 SIGLEC8 CTSC MSR1 SERPINB1 SF1 FRZB RASA1 ERO1A C5orf46 GPD1L ITM2A ST6GALNAC1 GDF9 CADM3 MBD1 DKKL1 PRPF6 IL36G SPOCK3 DEFB136 EDDM3A CDKN2B C1orf185 EFNA2 TNNT2 DHFR ASGR2 IMPDH2 FST SNRPF CISD1 MFAP3L SLITRK4 NMRAL1 EPHA5 PFKFB3 SLC6A16 DEFB105B CCL3L3 GFRA3 TMEM52B CLIC1 SEPTIN10 GBP6 NUCB1 TP53 RNF128 GALNT2 DNAJB9 USP21 DDR2 NTRK1 UPK3BL1 SLC5A5 HCAR2 MDM2 AIFM1 C5orf63 SLC26A11 PDE11A SORCS2 AHSP CSGALNACT2 NAGPA CAMK1D CTXN3 ZFYVE27 RRM2B VTN RABEPK ACBD7 EBI3 ACP2 EVPL MPST ARHGEF7 FGFBP1 HSD17B1 GABBR2 ITIH5 ARPC3 ASPRV1 MYZAP JUN CDH2 ZPLD1 TAGLN2 NSF ECI2 NRAS ASAP2 LEP MSLN DCP1A MYRF STK16 HBG1 CGA C14orf180 CD27 SULF2 SECTM1 NBR1 SLC35G2 RNF8 TRABD PAK6 RDH16 EPHA7 WFDC10B GPR142 TNFRSF1A HS3ST5 CLC DLL1 ING1 UBE2G2 SLITRK1 TMEM132B SPINK1 HERC5 USE1 TESC TINF2 OSCAR KDR DLK1 TMCC3 SMR3A OSMR APOL1 APOA5 CDC42BPB ASTL ERLIN1 KLRC3 ASCC1 STX6 DAPK2 UBE2D4 VSTM5 DYRK3 BRF1 ZNF275 MAPK12 MICALL2 ATP1B1 GPC6 IFNA2 PRR27 NEFH ADAM15 EQTN FAM171A2 EZR COLGALT1 GDA ZNRF3 ARFGAP1 STX3 FLNA IFIT2 CD8B FOXRED1 ARF6 JAML OCIAD1 MDM4 PLIN3 SERPINF2 GEM STX1A OLFML3 NEURL4 CD84 GSTA1 S100A6 DNAI1 HERC4 MT1F SRL BTG2 EMC4 CEP57 HMGB3 ESD ESRP1 ZP4 HSPD1 UBE2J2 ACLY STK17B IRF1 DPP7 KLHL13 HTR6 IL13 PSMA1 MOCS3 HK1 DYNAP ST8SIA4 KRTDAP PKLR SFN CSF2RA PMEL ATP4B NUP210 IFNA7 TRADD SPATA20 MMEL1 DSC1 C7 TPM3 PGF CNTNAP5 EFNB3 DLG3 HPGD PCYOX1L TPT1 STX1B RCN2 TNS4 LCMT1 HTATIP2 KIF22 GALNT11 TUFT1 KIF3A PDIA4 PKD2 NHLRC3 LYZL2 NDRG4 CHKB TNFRSF11B LRP2 SPACA3 NCMAP NDUFB8 ADM IMPA2 MPDZ LRRC37A2 ADAM7 FKBP6 CD34 TWSG1 NRXN3 GRP DDX46 SH2D1A CDH12 ARSB CAPN3 TYRO3 PPP2R5A FOLR3 CD47 WDR1 PXYLP1 SLC22A16 RLN2 TMEM185A PDE2A ACAP2 UCMA TNFRSF10A HSPA1L MAGEA10 MOB1A EFCAB14 GRAP NDNF SEL1L2 HTR2A PCDH10

Column: 41467_2022_31085_MOESM17_ESM.xlsx-Supplementary_Data_14-Unnamed_7
Caption: serum levels of CFHR1 (β = −1.33, P = 2.7 × 10−890; Supplementary Data **14**)  Supplementary Data 14
Genes (22): PIK3CG CFHR1 TST KMT2D C1S HPX CFH CANX F13B LILRA5 GSKIP LRRC19 APOA2 ANAPC7 CFP BGLAP MAN1B1 RHOD CFHR5 NDUFS4 PRLR GALK1

Column: 41467_2022_31085_MOESM18_ESM.xlsx-Supplementary_Data_15-Unnamed_1
Caption: population and directionally consistent with the causal estimate after multiple testing correction (Supplementary Data **15**)  Supplementary Data 15
Genes (8): C3 CFI VTN AIF1 LY6G6C CTRB1 HSPA1L APOM

Column: 41467_2022_31085_MOESM6_ESM.xlsx-Supplementary_Data_3-Unnamed_1
Caption: person AGES-RS cohort ages 67 years and older (mean age 76.6 ± 5.6 years; 57.**3**)  Supplementary Data 3
Genes (13): TST CFHR5 KREMEN2 CFHR1 DLL3 NDUFS4 CFP BPIFB1 FUT5 LINGO1 RPS6KB1 GHR ZPBP

Column: 41467_2022_Article_31085.nxml--Protein
Caption: recent GWAS meta-analysis of advanced AMD, Fritsche et al.10 examined 16,144 AMD patients, identifying 5**2**  AMD-linked proteins associated with AMD genetic risk variants using linear regressionMost proximal geneCFHFUT6TMEM97C3APOE
Genes (28): LINGO1 CFHR1 BAMBI TNFRSF14 B3GNT6 DLL3 CFP TST CFHR5 KREMEN2 CRABP1 RGS8 BIRC2 CEBPB CCL1 FUT5 CXCL17 BPIFB1 RPS6KB1 ZPBP BCL2L1 HNRNPC UTS2 ST6GALNAC1 GHR NDUFS4 ECRG4 RAB17

Column: 41467_2022_Article_31085.nxml--Effect_of_variant_on_serum_protein_levels
Genes (5): C3 TMEM97 FUT6 CFH APOE

Column: 41467_2022_31085_MOESM5_ESM.xlsx-Supplementary_Data_2-Unnamed_1
Caption: are shown in Supplementary Data 1. Using sex and age-adjusted logistic regression analysis of 478**2**  Supplementary Data 2
Genes (23): CXCL17 FUT5 ST6GALNAC1 BAMBI BPIFB1 TNFRSF14 CCL1 CFHR5 DLL3 RAB17 RGS8 BCL2L1 BIRC2 NDUFS4 B3GNT6 ECRG4 CFHR1 CRABP1 HNRNPC ZPBP TST UTS2 CEBPB

Column: 41467_2022_31085_MOESM14_ESM.xlsx-Supplementary_Data_11-Unnamed_3
Caption: total of 340 serum proteins (Supplementary Data 7 and 8). In addition, the variant rs**11**  Supplementary Data 11
Genes (308): ZNRF3 ZPBP CPE KIAA0319L APOA5 PCDHB14 PSMD4 CD8B CEACAM4 PLPP4 MAD1L1 RAB35 DES MSR1 FUT2 RRM2B TJP1 ARF6 CCN6 APBB1 BMPR2 SLC30A3 SEC11C MID2 ANKRD27 CDKN2C DNAJB9 RIGI INSL3 GSTA4 PDGFC CD79B TNFRSF14 SYNCRIP RCVRN DGKB ECE1 SNX7 NAGS DDX46 SAMHD1 HS3ST3B1 TPM2 IER3 CDYL2 PTS NPM1 KLHL7 PPIL2 UCK2 CA4 DDX19B TRIL TNR BCL2L1 ADAMTSL1 RHPN2 DHX9 PDZK1IP1 FXR1 BTG2 VARS1 SPHK2 PRLR IL36A CD164L2 GPHA2 IGSF11 C1orf56 NEURL1 CHIC2 HSPA1L TFIP11 CCS CPT1B EDA LAYN MMRN2 NDUFS4 PARK7 VAMP8 AURKB ID1 ADGRG5 SCN4B BCL2L2 DSCAM STAMBPL1 NDUFB8 PLTP SEPTIN10 SBSN BACH1 CLEC12B CD3E TNFRSF11B PLSCR3 GRP LIN7C PSD PCDH15 ACBD7 PRRG1 SPR MYZAP MAP2K3 SERPINH1 RND1 ADH7 KLK6 GHDC ASAH2 SSR1 TSNARE1 KLK12 KYNU EXTL2 CLK2 HEPHL1 NEFH TLN2 KCNIP1 WIF1 CX3CL1 SPINK14 EGF TTN THTPA BCAR3 MYNN DUS2 COMMD7 MPZL2 IL37 DGCR6 RELB UTS2 PTX3 ST6GALNAC1 PRDM1 CENPV KRT7 FCER1A CASS4 RABEPK HTATIP2 HSPB1 FRS2 CKAP2 PKDCC CXCL17 ACACB IFNA10 CTSC IL10RA PLCG1 EFCAB14 BCL2L10 GADD45GIP1 CA10 FLT3LG PROK1 BAMBI CD58 CISD1 CTNNB1 MDM4 NUP210 ERLIN1 PGM1 BMP15 ARID1A RAD51 TMPRSS11B FAM234B GABBR2 DEFB135 PRXL2A SFXN5 LGALS9 NCMAP CD72 RPS10 AGAP3 RNF149 MUC1 CABP7 UQCRB ARMC10 EVL LIMA1 SNAI2 SCARA3 PRPF6 UPK3BL1 HINT2 LTA4H CRABP1 SLC41A2 MUCL1 IL18R1 TYRO3 LAMA4 PSMB5 VSIG10 MAN2B2 PRB4 FZD10 NCOA2 FIBCD1 BARD1 TPSG1 TEAD4 ANKRD1 CD47 NCR3LG1 MACROD1 NIPAL4 DUSP16 ARL11 CCL1 FAM107B TARDBP EFNA3 CAV2 TSR3 CHEK1 MSN PPP2R3A PAK5 PFKFB3 ZAP70 WFDC10A JARID2 ENOX1 MMGT1 KRABD2 TYMP PTPRA THOC1 POLR1C ALPI NR1H4 DEFB132 FEN1 GDF11 NPIPB3 SIRT2 SMARCC1 BAG3 CHI3L2 HS3ST1 MT1F FAIM IL36G UBE3A C20orf173 C7 RELL2 SPDEF CD300LG RIC3 CD38 ZHX3 SHISA2 CBX5 SPN LCN10 SIGLEC15 MYO6 CYP3A4 BGLAP TNFSF8 CGA PRR27 RAPGEF5 ANGPTL7 TPM3 FBP2 SLC26A11 EFNB1 CD1A PAK3 CEBPB DNAI1 M6PR NDUFV2 FNDC5 PRKG1 NDUFB4 CDH3 HNRNPC GRID1 POSTN PSMA2 IL34 HBD ROS1 ELL KLRG2 CSRP2 TP53 DCUN1D5 FLNA GSTM1 STK17B KLK13 ERVV-1
